Paper: PMC8351988
Source: Rummagene, which extracts columns of genes from supplementary tables. Genes are given as human symbols even where the study used another organism, and not in the table's order.

Column: ppat.1009789.s008.docx-0-RSV_versus_Ctrl_6_days_p_i_1
Caption: significant DEGs and associated literature from infected versus noninfected animal-derived LR-MSCs is provided in **S1 Table**  List of significant DEGs in RSV-infected versus mock-treated animals.(DOCX)  Click here for additional data file
Genes (39): ATIC, KDR, MMP1, TRPC4, TM4SF18, BARD1, PGAP6, C2CD3, TNFSF10, MMP3, FANCL, COQ10A, CPSF2, IFIT3, NOC3L, TBC1D20, BMPER, STC1, TRPM2, MET, MXRA8, PTGIS, IFIT1, TRIM3, CHPF, IGSF8, IFI44, HMG20B, PLS1, RSAD2, ITGA9, ABCA12, SKA3, CRYBG1, ISG15, MARCHF9, WDR53, PPP3CA, IFI44L
